Paper: PMC5556672
Gene lists read by software from the paper's tables and supplementary files (Rummagene). Names were converted to human gene symbols, whatever the organism studied; row order is not kept.

Column: 12958_2017_284_MOESM2_ESM.docx-0-Additional_file_2_Table_S2_Canonical_pathways-related_molecules_Interferon_Signaling
Caption: predictions or “inhibited” predictions. We selected the predicted canonical pathways with Z-scores greater than **2**  Canonical pathways-related molecules: Interferon Signaling. (DOCX 15 kb)
Genes (8): IFIT1, IFIT3, IRF1, ISG15, MX1, PSMB8, STAT1, TAP1

Column: 12958_2017_284_MOESM5_ESM.docx-0-Additional_file_5_Table_S5_Comparison_of_upstream_regulator_between_bovine_young_and_aged_endometrial_cells_1
Caption: shown in Table 2 and other predicted upstream regulator are shown in Additional file **5**  Comparison of upstream regulator between bovine young and aged endometrial cells. (DOCX 17 kb)
Genes (10): IFNA2, IFNAR1, IFNB1, IFNL1, IRF3, NUPR1, RABL6, STAT1, TGM2, TP53

Column: 12958_2017_284_MOESM3_ESM.docx-0-Additional_file_3_Table_S3_Canonical_pathways-related_molecules_Cell_Cycle_G2_M_DNA_Damage_Checkpoint_Regulation
Caption: on differentially expressed genes in endometrial cells obtained from young and aged cows detected **3**  Canonical pathways-related molecules: Cell Cycle: G2/M DNA Damage Checkpoint Regulation. (DOCX 15 kb)
Genes (8): CCNB1, CCNB2, CDC25B, CDC25C, CDK1, CKS2, PLK1, TOP2A

Column: 12958_2017_284_MOESM1_ESM.docx-0-Additional_file_1_Table_S1_Canonical_patyways-related_molecules_Role_of_Pattern_Recognition_Receptors_in_Recognition_of_Bacteria_and_Viruses
Caption: 2 or less than −2; 5 canonical pathways were extracted as shown in Table **1**  Canonical pathways-related molecules: Role of Pattern Recognition Receptors in Recognition of Bacteria and Viruses. (DOCX 15 kb)
Genes (12): C1QA, C1QB, C1QC, C5AR1, CCL5, CLEC6A, CSF2, IFIH1, IL1A, PIK3CG, PIK3R6, RIGI

Column: 12958_2017_Article_284.nxml--Molecules
Caption: (higher fold changes) in endometrial cells obtained from young cows are listed in Table **5**  Upregulated molecules by IFNT treatment in bovine young endometorial cells and comparison with aged endometrial cellsOAS2MX2OAS1ZOAS1YISG15ZPB1USP18MX1RSAD2IFI44
Genes (8): IFI44, ISG15, MX1, MX2, OAS2, RSAD2, USP18, ZP1
